Source: Rummagene, which extracts columns of genes from supplementary tables. Genes are given as human symbols even where the study used another organism, and not in the table's order.

Genes (17): CD14, CD19, CD226, CD33, CD34, CD38, CEACAM8, FUT4, IL3RA, KLRK1, LAMP1, MPO, NCAM1, NCR3, PTPRC, SELL, TIGIT
Column: ijms-25-08470.nxml-Table_1-mAbs

Paper: PMC11313383
